Paper: PMC12140318
Source: Rummagene, which extracts columns of genes from supplementary tables. Genes are given as human symbols even where the study used another organism, and not in the table's order.

Column: ADVS-12-2414682-s001.xlsx-Table_S1-Unnamed_0
Genes (167): PKMYT1, SAPCD2, TEDC2, CDK1, DLGAP5, TK1, FANCA, ASF1B, CIT, BMP6, MNDA, F2RL2, ATAD5, TROAP, SELL, PRR11, BIRC5, CENPF, NUF2, PRODH, GBP5, GTSE1, CDCA8, CLEC12A, OAS1, NCAPG, RAB3B, CENPU, IFIT3, WDR76, NUSAP1, IFI44L, FCGR3B, SACK1D, SIGLEC1, RAD51AP1, E2F8, CYSLTR2, CD52, CENPM, TMEM239, CDT1, MCAM, RECQL4, S100A9, BUB1B, HSPA4L, H4C8, ESCO2, THSD1, CFAP210, GINS2, TMC6, ORC1, F2RL1, ZNF367, RGPD1, UBE2C, ORC6, RRM2, KIF15, MKI67, SKA1, ANLN, DTL, TBC1D3D, CCL4, NDC80, EXO1, EDA2R, CXCL10, CDCA3, NEK2, CCDC13, KLHL35, ESPL1, FAM111B, CEP55, CKAP2L, NEURL1B, RSAD2, KNL1, NRGN, SLC27A6, DMC1, TFAP2C, XRCC2, CORO1A, MX1, SPC24, ID1, POLQ, KCNJ13, ZWINT, RAD51, CDC45, NPAS4, SPAG5, IFIT2, MYBL2, CSF3R, IQGAP3, HAS1, SHCBP1, IL15RA, SKA3, SLAMF6, PRC1, ACTC1, KIF18B, KIF2C, IFIT1, SPC25, AURKB, MCM10, FGFR3, TICRR, GABRP, CENPK, USP18, PDE10A, RAD54L, TMCC2, FOXM1, NCAPH, PAQR4, TRIP13, H2AC11, ALDH1A1, TINCR, HKDC1, BLM, CNTN5, TCF19, TACC3, HELLS, DEPDC1, TRIM59, KIF11, C1GALT1C1L, RASSF9, CDKN1A, HMMR, CENPE, CDCA5, PSMC3IP, CDC6, GDF15, KIFC1, E2F1, BRIP1, NRG1, PDZK1, MYBL1, LYPD1, GREP1, ASPM, PIMREG, APLN, KIF4A, IFI44, KIF18A, LMNB1, OAS2, PPBP, CCNE2, CYP26B1

Column: ADVS-12-2414682-s001.xlsx-Table_S2-Table_S2_The_candidate_nS100A9-interacting_transcription_factors_and_cofactors_identified_by_mass_spectrometry
Genes (20): NFIC, CDK12, JUNB, ARHGAP5, NRIP1, MBD3, CEBPB, NFXL1, NFIX, HTATSF1, MORF4L1, CBX5, S100A9, COPS2, BCL10, CC2D1A, CARHSP1, PCBD1, TRIP11, PARP12
